Paper: PMC3719416
Gene lists read by software from the paper's tables and supplementary files (Rummagene). Names were converted to human gene symbols, whatever the organism studied; row order is not kept.

Column: NIHMS435297-supplement-2.xlsx-Sheet1_2-Unnamed_1
Genes (12): BBC3 CACNA1C FXN IFNA1 IFNB1 KLF4 MYC NTF3 OSGIN2 POU5F1 SOX2 ZC3H10
